Paper: PMC13782569
Source: Rummagene, which extracts columns of genes from supplementary tables. Genes are given as human symbols even where the study used another organism, and not in the table's order.

Column: 41698_2026_1613_MOESM1_ESM.pdf-0-Gene
Genes (5): RB1, ESR1, AURKA, MYC, PIK3CA
